Paper: PMC5566380
Gene lists read by software from the paper's tables and supplementary files (Rummagene). Names were converted to human gene symbols, whatever the organism studied; row order is not kept.

Column: 41598_2017_8737_MOESM2_ESM.csv--Unnamed_15
Caption: Around 3500 genes were predicted to be targets of miR-7641 (Supplementary Spreadsheet **S1**)  Supplementary Spreadsheet
Genes (12): MSRB3 SIGLEC7 PIGC RNF4 NBEA TNFSF10 CUL3 RAB29 CDNF RPS16 EMC8 ZNF616
